Paper: PMC3888442
Source: Rummagene, which extracts columns of genes from supplementary tables. Genes are given as human symbols even where the study used another organism, and not in the table's order.

Column: pone.0078995.s002.doc-0-Gene_Symbol
Caption: Detailed information of the genes and p-value of the linear trend are listed in **Table S2**  Genes which showed increasing (a) and decreasing (b) linear trend from group1 to group4; The name, function, fold change (FC) of the genes and p-value of the linear trend are shown under gene ontology classification. (DOC)  Click here for additional data file
Genes (18): ARID4B BCLAF1 BDP1 CHD6 CHD9 DDX17 EID1 GABPA HBP1 JUND KDM6A KRAS MAX RNMT SCAF8 TERF2IP TNF WTAP

Column: pone.0078995.s002.doc-1-Gene_Symbol
Genes (12): ARHGAP27 CDC42EP5 CLDN4 FSCN1 GAS2L3 IFITM5 OCLN PAK2 RXRA SDC4 SMYD5 TRIP10
